Gene lists read by software from the paper's tables and supplementary files (Rummagene). Names were converted to human gene symbols, whatever the organism studied; row order is not kept.

Genes (8): ACTB, B2M, CXCR1, HPRT1, RPS15A, SDHA, UBC, YWHAZ
Column: 12863_2015_Article_197.pdf-7-Gene

Paper: PMC4421990
